Paper: PMC5586493
Source: Rummagene, which extracts columns of genes from supplementary tables. Genes are given as human symbols even where the study used another organism, and not in the table's order.

Column: v1.xml-Table_1-Fraction
Genes (9): ATP5PF, F10, F11, F12, F3, F5, F7, F8, F9

Column: v1.xml-Table_2-Fractions
Genes (8): ATP5PF, F10, F11, F3, F5, F7, F8, F9
